Source: Rummagene, which extracts columns of genes from supplementary tables. Genes are given as human symbols even where the study used another organism, and not in the table's order.

Genes (195): COL3A1, HINT2, EYA2, FRAS1, STMN1, AURKB, MKI67, CYP2J2, POGLUT3, PCGF5, CENPU, ADGRG1, H4C3, WEE1, MYORG, UBE2C, DUT, BCAM, PAGE4, LMO7, ID2, SELENOP, FBLN1, SLC29A1, ORC6, FHIT, DYNC2I2, NAPRT, BIRC5, LIG1, KLF2, MT-CYB, ADAMTS19, OAS3, FAM3B, CDCA4, ID1, ADRB1, CDKN2A, ATAD2, HERC5, CENPM, NREP, CDK1, CDKN2C, ZGRF1, LGR5, PAXX, PRC1, MET, TUBB, MCOLN3, FBLN7, SIVA1, LRP5, SMC4, LGALS3BP, HMGB2, BRCA1, SLC43A2, CEP152, PEG3, NFIA, APOLD1, MME, NUP210, NUDT8, FBN2, KIF23, SLC27A2, ZWINT, ZNF331, COMT, H2AZ1, RMI2, MGMT, TSPAN13, MT-CO2, BRCA2, IDH2, MT-ND4, ADIRF, MAP7D2, JUN, PPP1R3E, NXPH4, CKAP2L, LRP11, SYNE2, TK1, SLC27A3, BSG, GPX3, MCM7, ADAMTSL4, HP1BP3, GSDMD, PPIC, LRRC45, REEP6, DHFR, MT-ND2, MEST, EMP2, FUS, HADH, HMGB1, FOXP1, GCHFR, NUSAP1, FANCA, CSF3R, MT-ATP6, SLFN11, GGH, FOS, INAFM1, UTRN, FIBCD1, PSIP1, MXD3, SMCO4, RRM2, CHPT1, MT-CO1, CHAF1A, HMMR, F5, HELLS, RPS6KA5, ISM2, C21orf58, KLHL42, SFXN5, ATAD5, FOSB, MT-ND5, CENPF, ANKH, TOP2A, MAP3K20, PSD3, ISYNA1, ASPM, ASF1B, HMGN2, CKS2, TCAF1, HBE1, DNAJC9, CKS1B, RANBP17, HTRA1, SERPINF1, LTC4S, LMNB1, NHLRC3, DEK, GALNT18, RETREG1, TYMS, KMT5C, RAB38, MT-ND3, CNTNAP2, EFEMP1, TFAP2B, MND1, PTK7, ETFB, ID4, CDT1, H2AX, NRP1, RAD51AP1, GGCT, IGDCC3, WDR76, PCLAF, DHRS13, ECHDC2, MT2A, GMNN, PCNA, UNG, TUBA1B, IL17RB, MT-ND1, SYCE1L, MT-CO3, COL14A1, DUSP9, GBP1, FBN1, CKAP2
Column: media-1.xlsx-Table_S12-Unnamed_3

Genes (137): RPL17, RPL22, RAB38, ATP5MF, ATP5ME, SKP1, RPS15A, CTXND2, CSTA, BEX3, RPL38, SCML4, RHOV, RPL30, RPL32, NELL1, HSPB9, RPL36, GSTP1, DPPA3, TNNC1, GSTA4, ATP5PD, SPACA9, DYNLRB2, COX7C, ECH1, RPL19, RPS15, RPS18, NDUFB2, BACC1, RPS27, RPS20, ZNF428, RPS8, FTCDNL1, BCO1, KRT23, RPS13, RPS27A, RPLP0, TZMP1, RPL41, ROMO1, SMAGP, RPS28, SYCE3, APELA, ETFB, PIERCE1, RPS26, RPL14, SERF2, ATP5MC2, RPL35A, RPL34, SPRR3, CARD16, TTC36, RPL10, RPL27, GSTA3, ATP5MG, RPL3, C1orf53, NUDT7, LRRIQ4, RPS25, RPL7, RPL26, RPS10, RPL31, RPL12, PSME1, RPS29, ADIRF, RPS6, UQCRB, RPL13, RPL36A, XAGE3, RPL11, RPL21, PLAAT4, RPS24, RPLP1, RPL39, PHLDA2, PYCARD, RPS5, RPS23, TNNC2, UQCR10, MCRIP2, S100A9, FAM3B, SDSL, RPS3A, MPP1, RPS19, RPS4X, DUSP9, OR2F1, RPL27A, CDO1, PPP1R14D, COMT, GATD3, VAMP8, RPL35, RPS14, LDHB, ACSM1, S100P, DNAJC4, XAGE2, RPS12, SMIM43, RPS17, MKRN2OS, RPL23A, FBP1, CLYBL, TRAPPC6A, CASP4, ATP6V1B1, RPL10A, RPL18A, RGS2, VGLL1, PRDX5, KIF25, ASS1, PAGE4, RPL37A, RPL13A
Column: media-1.xlsx-Table_S12-Unnamed_4

Genes (183): MT-CYB, SIGLEC6, BCAM, OLR1, MTSS1, PEG10, GABRE, GPD1L, CD46, ACSS1, RSRP1, MME, SLC43A2, TCAF1, NRP1, FOS, CBX4, ARID1B, APP, SLC26A2, ANK3, DMD, ARHGAP24, GNAS, ITGB8, IGDCC3, DLX5, MT-CO1, SIRAL2, NRK, CMYA5, FOXO4, NRP2, CDKN1C, ADGRA3, PEG3, NIBAN2, RBM39, SYT7, ADAMTSL4, ITIH5, BHLHE41, ID2, ADGRG1, AASS, SLC13A4, TFDP2, N4BP2L2, IL6ST, FRAS1, RHOBTB1, TP63, MSI2, MMP14, TFRC, DNMT1, GBP1, PNISR, SMARCA2, LRP5, DSP, MCTP2, VGLL3, FBN1, SLC6A4, SRSF5, MET, PDZD2, ARHGAP23, PRLR, MT-CO3, NCOA2, CEMIP2, RASSF6, MYORG, ECHDC2, RICTOR, LGR4, FHIT, BRD4, TMEM150C, RIMKLB, LMO7, RERE, PLPP3, ACAD11, DSC3, USP25, PGAP1, RPS6KA5, TMT1A, CRYBG1, MLLT6, MT-ND3, CSF3R, RRBP1, APLP2, ZNF83, HGSNAT, DDB1, NPHP3, DOCK8, RASA1, POLR2J3, JUN, F5, AGL, LRATD1, FOSB, DDX17, ANKH, NHLRC3, PBX1, EGFR, NFE2L3, LGR5, EVL, ATP7B, GRAMD2A, TRIM56, FRMD4A, PCDH11X, MBNL3, UTRN, FBN2, GSDME, CRIM1, FOXP1, EML4, LRP1, PNRC1, NAALADL2, COL14A1, KANK1, ITGB5, ABCA1, SLC16A12, BSG, COMT, IGF2, TLE4, ADRB1, SLC40A1, SYNE2, PAGE4, ELF5, EFEMP1, MT-CO2, ARGLU1, SLC22A11, MXD4, PDE4DIP, DPP4, WSB1, MLLT1, ATF6B, DLG5, ZNF440, UVRAG, UBE2H, VAV3, ZNF439, ADAMTS6, HSPA1B, MT-ND4, MT-ND1, CUX1, ADIRF, TGM2, LAMA5, MT-ND5, MT-ND2, MT-ATP6, ASH1L, CCNL1, SEMA3F, HOOK2, ISM2, THSD7A, AKAP9, DISC1, FBLN1, FAM184A
Column: media-1.xlsx-Table_S12-Unnamed_5

Genes (190): CLDN10, MYL11, MET, TAPBP, GBP3, CCNG2, ATP1A4, DLX5, KLF2, SYNE4, TINAGL1, TMT1A, TMEM141, NIPSNAP2, ATP8B4, ISM2, CYB5D2, RPS9, VSIR, PCOLCE2, SPACA9, JUN, EEF1G, RPS5, ITGB6, RTN2, BEX3, NDUFB5, SLC25A6, RPS4X, THNSL2, PHYHD1, IFI6, P2RX4, FAM3B, ECHDC2, ACY1, BLNK, GAS1, SERPINF1, NFKBIA, ELF5, PNCK, ANKH, CCNL1, ID2, ZSCAN18, FOS, BTG1, XAGE3, RAB38, IER2, RPL13A, SERPINB6, VGLL3, RPS3, GBP2, COMT, UTRN, RPS2, CDO1, PLIN2, PEG3, PABPC1, LGALS3BP, MGMT, BSG, CHST12, SLC43A2, LNX1, SLC27A2, ADGRG1, CSF2RA, ETFB, GBP1, HNRNPA1, GRN, PNRC1, KRT19, CYP2J2, HCLS1, GSDMD, MT-CO3, COL3A1, PSME1, GSDME, ACP3, CCR7, DPP7, DUSP9, DLX6, TRAPPC6A, TMEM218, EFNA5, PIERCE1, FOXP1, CCDC80, CDK7, MCRIP1, COXFA4, DOCK8, CTSF, MXD4, IGBP1, LIMCH1, TCTN1, EIF3L, MT-ND4, MT-CO2, FUCA1, SPG21, MEST, RASSF6, LRATD1, ZNF439, ECH1, MVB12B, EXTL2, FBLN1, MT-CO1, GPX3, TSC22D1, EIF3E, ADRB1, SELENOP, FOSB, IDH2, PAGE4, CAMK2G, DUSP1, EFEMP1, ORAI3, REEP6, RPL7, ABCA1, SLC29A3, ATP6V1B1, ZC3H6, IFI35, FOLR1, CIRBP, CTSL, ATP5MC2, HTRA1, TFDP2, P4HB, TSPAN13, SLC22A11, APELA, RPL3, NOP53, EEF1B2, PLAAT4, SMAGP, DNAJC4, FOXO4, SLC52A1, ALDH6A1, SPINT1, ZFP36, P3H2, CLEC1A, PTRHD1, EGR1, HNMT, NUDT7, SAT2, BCAM, CAPN6, UPK2, ACAD11, LY6E, KRT23, FRAT2, ERAP2, ERGIC3, VIT, CASP4, ISYNA1, EDARADD, ECHDC3, B2M, BTN3A2, RPL10A, SSPN, ATF3, JUNB, MPP1, EIF4A2, CTSO
Column: media-1.xlsx-Table_S12-Unnamed_6

Genes (144): APOBEC3B, ATP5MF, SYCE2, RPS23, RPS13, RPS27, AANAT, ETFB, DBI, PCLAF, MXD3, PLAAT4, SNRPD1, SCML4, SYCE1L, CDK1, DMC1, TK1, RPL7, HINT2, SCNN1B, CKS1B, FIBCD1, ATP5ME, NNAT, FAM178B, CALM2, TMEM132B, RPL13, SAMD13, GCHFR, TUBA1B, UBE2C, FBXO43, RPL11, RPL14, RPL36A, HMGN2, PSME2, RIBC2, RPL6, H2AZ1, GAPDH, HMSD, RPS26, RPS29, ECH1, PCNA, RPS24, RPLP0, COXFA4, RPL18A, RPL31, RPL10, PBK, PRDX2, RPL23A, RPL27A, SNRPD2, PAGE4, RPS6, RPS20, RANBP1, RPL26, RPS3, CLEC9A, RPS8, RPA3, PNLDC1, RPS5, RPL34, RPL17, RPL13A, MT2A, MAEL, RAD51AP1, C6orf58, SPP1, SNRPG, RPS27A, MGMT, RPS19, LRRC26, TFAP2B, PSME1, RPS17, ASF1B, B3GALT5, GLRA2, CCDC81, HOXB9, DHRS4, RPL21, MYB, RDM1, POLR2L, LSM3, RPL35A, RPL41, KIF25, RPS12, PTMA, XAGE3, SMC1B, CKS2, RPS25, C11orf97, RPL35, CSRP2, SMCO4, GSTO1, RPS3A, HMGB1, GSTP1, RPL32, RPS18, HMGB2, SLC13A5, PTTG1, ARX, NUPR2, CDKN2A, GGCT, NUSAP1, RPL28, CSTA, TUBB, RPL12, DPPA3, CDKN2C, CENPM, RPL36, BIRC5, STMN1, SPC25, RPS14, CPA5, HOXD9, STKLD1, RPS15A, CA5A, RPL10A, RPS15, GRM6
Column: media-1.xlsx-Table_S12-Unnamed_7

Genes (185): GSTP1, MRFAP1, TMEM59, FXYD3, SLC26A2, ETFB, PYCARD, DCXR, ADIRF, MT-CYB, RETREG1, B2M, PAGE4, ANKH, PEX39, ALDH7A1, ITM2B, WBP1, PARP1, SGCE, TSPAN13, HCLS1, PRLR, RPP25L, GGH, COX8A, APELA, ORAI3, ACADVL, FAM3B, CHPT1, TROAP, PHYHD1, CENPF, RSRP1, STMN1, CTSO, APLP2, RAB38, FMC1, COL14A1, TMBIM4, ISCU, NFE2L3, MT-CO1, HMGN3, FOXP1, GUSB, SELL, MET, MME, SMPDL3A, ZSCAN18, RRBP1, REEP6, ADGRG1, SPINT2, PTMS, SPINT1, MT-ATP6, MCRIP2, UNC50, CTSC, NRK, BCAM, NRP2, PEG3, MT-ND1, PEG10, CSTA, CSRP2, ZC3H6, ASPH, LMO7, PBX1, MT2A, MGST2, MZT2B, FOXO4, HSP90AA1, MESD, SLC67A1, NAA38, PTTG1, MT-ND4, PSME2, IDH2, SMAGP, MT-ND2, CCDC57, GSDMD, HADHB, PPIC, BACC1, MPC2, PISD, DEGS1, PSMA4, ECH1, MT-CO2, BHLHE41, ELF5, CLDN10, IFI6, IGDCC3, NUCKS1, SSPN, TSTD1, FUCA1, ATF6B, HADHA, F5, TMEM218, HMGN2, COMT, MT-ND3, GCHFR, CAMK2G, SELENOP, GPAA1, TMT1A, HSP90B1, FBLN1, PSMB6, HINT2, NDUFB9, MPP1, COX6A1, MT-CO3, SLC43A2, HMGB1, JUN, SLC28A2, KRCC1, MEST, ISYNA1, LGALS3BP, MT-ND5, PLPP3, H2BC5, TFDP2, CD24, PMVK, PSME1, LY6E, DSC3, SLC6A4, TSC22D1, LRATD1, HNMT, C11orf71, SERPINF1, RGS2, H2AZ2, HMGB2, CCR7, NHLRC3, DUSP9, EFEMP1, DSP, BSG, FBN2, GSTO1, ACSS1, HNRNPA2B1, PYURF, GSTA4, SLC22A11, PNRC1, TECR, SMIM19, H2BC21, CMTM6, ARL6IP1, ACP3, RPN2, TAF7, EXTL2, BEX3, SLC27A2, CDO1, ADRB1, NREP, TCAF1, GRN
Column: media-1.xlsx-Table_S12-Unnamed_8

Genes (193): DSEL, SKIL, PAPPA2, FAM43A, DIO2, SRI, IL1RAP, QSOX1, PTPRF, CSH1, GPX3, ABCA7, S100P, SYDE1, CDKN1C, SERPINB7, CD63, MFAP5, EPSTI1, LGALS3BP, CEBPB, HTRA4, HLA-G, HMGB3, CORO6, KLF6, FOSB, ADAMTS1, TMEM91, ITGA5, IFITM3, COL4A1, PLCL2, MT1X, GFOD1, CAPN6, CITED2, IGFBP3, FLT1, CCNG2, CSF1R, OSR2, CYP11A1, VGLL3, EPAS1, ADA, PRSS8, ANGPTL4, PARP14, SPARC, CMTM3, ITM2B, GJA5, C1QTNF6, ANXA4, ASCL2, NAV1, COL4A2, DUSP1, FSTL3, ASPSCR1, MMP2, MT1F, SH3BP5, BST2, B3GNT7, COTL1, ACAN, ATF3, TSC22D3, B2M, JPT1, SELENOM, FXYD5, TNNI2, FOS, KRT7, TFPI, P4HB, SYT8, MCAM, ITGB1, GCM1, CLTB, FAM78A, CGA, APOL6, CA2, PIM1, SPON2, IFI27, CSF2RB, IRF9, CXCR6, WIPF1, TAPBP, AMIGO2, SLC16A3, TPM1, PLOD1, CALHM2, LOXL1, TMSB10, TIMP2, RPS27L, NDRG1, IFITM1, SLCO4A1, IGF2, GLIPR1, ISM2, EFHD2, SERPINE2, N4BP3, PLIN2, CCR1, MORF4L2, HTRA1, FOSL2, EFNA1, ERBB2, ISG15, HPGD, OAS3, LAPTM4A, HSPA2, FLT4, DDX60L, IL10RA, C12orf75, TCF7L2, SEMA4C, CLDN19, RASGRF2, COL21A1, CALD1, CCDC80, LY6K, CAPG, LRRC32, ADAM12, HSPG2, AFAP1, TYMP, SOX4, EBI3, TGFB1, LHFPL6, PTH1R, GLRX, SERPING1, TNFSF10, CPM, JUNB, PXDC1, TNFAIP2, ADM, TAP1, HLA-C, CIMAP1B, MMP14, GPR146, TNFAIP3, CCNE1, MT1G, LAIR2, PRG2, TLE5, NOTUM, AADAT, CAV1, KRT19, LPCAT1, RHOBTB3, AIF1L, JAK1, NRIP1, DOCK5, BGN, ENG, MX1, MT1H, FSTL1, MFAP2, APOC1, COL27A1, FN1, MYADM, HAPLN3, TCIM, PLAC8, HLA-E, PGF
Column: media-1.xlsx-Table_S12-Unnamed_9

Genes (191): SLC49A4, MT-ND4, GCM1, RASA1, SLC43A2, BCORL1, CSF3R, SLC19A2, SLC22A11, MAFK, ERVW-1, MYLIP, BPGM, ID2, OTUB2, ERVFRD-1, SLC52A1, SPIRE2, TBX3, PHOSPHO1, NUFIP2, PDE4DIP, TCF25, ERVV-1, HDAC5, ATP6V0C, CYP11A1, SPAG9, CEBPB, ATP10D, FAM13A, TFRC, SERINC5, RPS6KA5, PIM3, PGF, CDKN1C, TCAF1, APMAP, MYO10, NUPR1, MT-CO2, SLC1A2, CLIP1, GADD45G, NFE2L3, SECISBP2L, GLDN, HSD17B1, KCNN4, MAP1LC3B, DNAJB4, MAOA, LYPD3, PAPOLA, SLC26A2, INSL4, SDC1, RBMS1, MXD1, ADHFE1, MAST4, HEXIM1, ACSS1, B3GNT5, ESRRG, BTG3, OVOL1, SQSTM1, TOP1, UBE2B, ERBB3, KRT23, TACC2, MAN1A2, EPS8L1, GRN, PEG3, BACE2, WSB1, CCR7, TOX4, RIMKLB, MTSS1, ARHGAP24, SERPINB2, PDLIM2, ENG, PDCD4, HBP1, S100P, ANXA1, GABARAPL1, ARRDC3, BRAF, FXYD3, FAM184A, ATG2A, UTRN, NECTIN4, NRBF2, CRYBG1, ZBTB10, MUC15, CYP19A1, VAV3, CDYL, KMO, S100A9, C1orf115, ARID3A, RAB9A, FAR2, GDF15, RAI14, EIF4G2, AAK1, FOSB, DAB2, CLDN1, EPAS1, SIAH2, FDX1, SIAH1, ATP6V0A1, PHLDA2, LGALS13, SLC38A9, KMT2C, SLC40A1, ST3GAL4, COBLL1, SGK1, SLC19A1, MT-CO3, DHRS9, DACT2, NECTIN3, SERPINE1, KYNU, AP2A1, SLC2A1, MLLT1, ATXN7, ZNF703, NUCB2, ARID5B, GSTA3, KIAA0040, RHOBTB1, EPHB4, TMEM40, DUSP9, EPB41L3, ARG2, LGALS16, HSPB8, SEMA7A, HLA-E, CPM, ARL4A, MAFF, CD55, AKAP9, ZNF292, HSPB1, RRBP1, TINCR, SLC16A3, RICTOR, MT-CO1, SLC13A4, GSE1, CEBPA, DNAJB9, C1orf21, GPT2, CCNDBP1, IGSF5, ERVV-2, MAP1LC3A, ABHD5, NFKBIA, PRKCZ, FBLN1, GREM2, ATG9B, PIK3C2A, TUT7, CGA, TAX1BP1
Column: media-1.xlsx-Table_S12-Unnamed_10

Genes (155): LILRB5, DLK1, HLA-DPB1, FGF13, HLA-DPA1, HPGDS, SERPINA1, MS4A7, SCIMP, TIPE2, SLC26A2, COX4I2, FGD2, PCDH12, AMFR, BHLHE41, LSP1, CCL2, CD68, NR2F1, LAIR1, LYZ, MMP7, FILIP1, TMEM176A, ZEB2, TMEM176B, RNASE1, TSPAN7, C3AR1, SH3BGRL, GCNT4, EFEMP1, SEL1L3, FCGR1A, CD14, LY96, ITGB2, CD37, ALDH1A1, COL6A2, TMT1B, CD28, CLUL1, PAGE4, MPEG1, STAT5A, FOLR2, CTSS, C1orf56, AIF1, PHKG1, HLA-DMB, CGA, IGSF10, COXFA4L3, GPNMB, COL3A1, FCER1G, SYNC, S100A9, SLFN11, CD163, CTNNB1, ALOX5AP, IFI6, GPR34, C16orf54, MAFB, TLR4, S100A1, GPR171, CD53, RASGEF1B, MRC1, APOD, HBA1, LUM, HCST, ABCB1, C5orf58, ADRA2B, SCN9A, GMFG, RGCC, MARCKS, PLEK, CASP1, CYTH4, CYBB, SLC28A1, CELF2, BCL2A1, ADRB1, SPARCL1, PARVG, PVALB, HBG2, LST1, NRROS, IGSF6, MS4A4A, RENBP, SPI1, FPR1, NCKAP1L, CD86, CD300A, FCGRT, TIMD4, SRGN, EVI2A, PEG10, LRRC39, HAVCR2, IGF1, PAQR7, EGFL6, MEF2C, LPAR6, PLA2G7, DCN, LRRC75A, CXCL14, MSR1, SPP1, FXYD2, PARP15, C2, GATM, RPL31, SLCO2B1, SLA, TYROBP, VCAN, CD84, PRG2, CD36, A2M, VNN2, STAB1, SLC9A9, PLA2G2A, VIM, OLFML2B, TREM2, OTOA, PCDH11X, OR10H1, RASSF4, PTPRO, FXYD6, TM6SF1, CD33, COL15A1
Column: media-1.xlsx-Table_S12-Unnamed_11

Genes (188): FXYD3, HMOX1, S100A9, MTHFS, DUSP9, ESRRG, PHOSPHO1, SDC1, PDLIM2, BPGM, LGALS14, COBLL1, NUCB2, S100P, PTPN21, NFKBIA, KMO, ATP6V0C, BTG1, H3-3B, PAQR9, EDF1, PAPOLA, COX6C, KISS1, CALHM4, MAP1LC3B, PAIP2, PDCD4, DAB2, HBP1, RPL23A, PRKCZ, CYP11A1, RPL21, CGB7, SQSTM1, DLX5, OVOL1, NRBF2, CYP19A1, DNAJB4, TCL1B, TOP1, GSTA4, RPL39, ALAS1, GSTA3, GCM1, MAOA, NUPR1, GABARAPL1, SIAH2, DEPP1, SECISBP2L, BACE2, ANXA1, RNASEK, LHB, EPB41L3, ID2, EPS8L1, CACNA2D3, DPEP2, OTUB2, PHLDA2, ZNF703, IL27, IGSF5, COQ10B, EIF1, ABCG1, BTG3, CEBPB, UBE2B, SGK1, VCF1, ERVV-1, ARL4A, INSL4, CSTA, GREM2, FBXO32, PGF, ARG2, LYPD3, SERP1, HMGB3, MOB4, CLIC3, ERVFRD-1, PIM3, HDAC5, PLIN2, NFYB, DPEP2NB, GABARAP, CDKN1C, ATP6V1F, KIAA0040, GPR87, CRYAB, NDUFA6, CMAS, TRAPPC2B, VAV3, NPB, TMEM40, AKR1B1, CEBPA, CCNDBP1, RPS27, CLDN1, H2BC5, HIBADH, TINCR, LGALS13, PAGE4, CHMP4B, ZFAND6, HSD11B2, RLBP1, MUC15, HSPB1, SERPINB2, DEDD2, TPPP3, ERVW-1, HSD17B1, RAB11A, KYNU, SLC40A1, VGLL1, C1orf21, NEURL1, DNAJB9, TAX1BP1, HSPB8, ISG20, RPL31, RAB9A, PHYHIPL, CGB5, FAR2, MAP1LC3A, STX11, CGA, CGB3, LGALS16, SLC1A2, SLC52A1, ADHFE1, SKP1, KRT23, SERF2, FDX1, XAGE3, TMEM37, RAP1B, RPL34, PMAIP1, MAFF, HEXIM1, RHOBTB1, ST3GAL4, HOPX, GADD45G, DHRS9, SLC13A4, DACT2, ARRDC3, GDF15, UBE2A, MXD1, ERVV-2, SIAH1, ARID5B, INHA, YPEL5, TBX3, H2BC21, CGB8, FAU, GLDN, ATP6V1G1, MLLT1, NAGK, ABHD5
Column: media-1.xlsx-Table_S12-Unnamed_12

Genes (200): CCT6A, VDAC1, EPCAM, EEF1D, GLO1, ARF1, TUBA1B, SPINT2, RBM8A, SLC3A2, EIF4G2, SPCS1, DNAJC15, ANP32B, PCMT1, GNG5, LY6E, HNRNPF, CD9, HSPA9, PSMB2, COX5A, CALD1, EIF3M, EZR, CCNB1, TMED9, SLC25A3, ENO1, SFN, HNRNPDL, PTGES3, ATP5F1A, NME1, PPA1, RAN, RPL3, DYNLT1, C12orf75, MGST3, ARL6IP1, VPS29, SSB, ANXA1, CCT4, PSMA7, XRCC6, PGK1, COTL1, CCT5, RALBP1, HNRNPK, EIF1AX, RHOA, YWHAE, FABP5, DDX5, ACTB, PSMB5, HSPA8, MYL12A, CDC20, CCT7, H2AZ1, TOMM20, ERP29, XRCC5, EIF4A1, HNRNPM, HSPD1, PPIB, NOL7, C1QBP, DNAJA1, LMAN2, CALM1, CLDN4, HNRNPR, SEPTIN7, RPS21, TUBA1C, SSR3, HSP90B1, FUS, NUCLEOLIN, CD99, NME2, JPT1, YWHAZ, ACTG1, PDLIM1, NDUFC2, ATP1B3, CACYBP, HNRNPU, HSP90AA1, PRELID1, STMN1, CLIC1, PKM, SNRPB, UBC, SSR2, TKT, LMNA, CD63, KRT7, EIF5B, RTN4, TAGLN2, RANBP1, PSMB1, CLDN6, TPM4, PARK7, PRMT1, DDX21, NPM1, ANXA3, HNRNPC, CFL1, TUBB4B, HSP90AB1, TUFM, YBX3, ACTN1, PSMA2, SRSF7, TMBIM6, KRT19, KRT8, SRSF3, TPM3, CCT3, DYNLL1, CAP1, KPNA2, CALU, SPCS2, IMPDH2, CCT8, TMSB4X, ATP6V0B, MDH2, HNRNPA2B1, B2M, ATP5PB, HSPA5, TALDO1, CLDN7, LDHA, SET, CALR, CLU, PEBP1, ATP5MC3, NASP, PHB1, HNRNPA3, PRDX1, PERP, EIF2S2, TUBB2B, HMGB1, ODC1, PA2G4, PDIA3, KRT18, CYCS, PGAM1, TPI1, ANXA2, H3-3B, TUBB, EEF2, EBNA1BP2, PRDX4, CALM2, TPM1, TCP1, S100A16, TIMM13, LGALS1, ATP5F1B, CCT2, COX6A1, EIF1, REEP5, HNRNPA1, YWHAB, PPP1R14B, SNX2, RAB5IF, UBE2S, NQO1, NUDC, PDIA6, SERBP1, SRSF2, EEF1G
Column: media-1.xlsx-Table_S12-Unnamed_13

Genes (438): HEG1, S100A6, CRYBG2, ACAT2, PLCXD3, H1-3, PPL, PLTP, NICOL1, SPTBN1, ACTN1, FBLIM1, EIF4EBP1, FTL, LAMA1, ACTB, LDLR, PHF19, GPAT3, KREMEN2, PLS3, RALBP1, MSN, ADGRL3, ARIH2, NPPB, SAMD1, S100A16, PRXL2A, NQO1, GATAD2A, PHLDA1, PYGL, PKP2, KHDRBS3, F2RL1, RRP1B, NPTN, TEAD1, CDC25A, INA, PDLIM5, CD9, DNAJC15, ISG15, HIP1, TWIST1, RAC2, XPO6, MYO1B, RPL22L1, TUBB3, H1-0, HMGCS1, PXDN, ZFP36L2, ADAM8, AHNAK, CAP1, DUSP4, ELOVL4, TJP2, HES2, IQGAP2, SOX15, CNN2, PKP4, KPNB1, TIMP4, GPRC5A, ZNRF1, SULF2, RRP36, HSD3B1, IL32, FLNA, CCNY, H1-5, PLXNA2, RAP2A, CRYZ, EHD4, PLEKHA6, SLC7A8, MYL9, TPM1, EPHA2, STON2, PALM3, MBOAT2, RRM2, TIMP2, P4HA2, ASAP2, RPS6KA1, TIMP1, PODXL, SDCCAG8, PRKDC, MXRA8, BASP1, FABP5, RGS10, CENPB, DBN1, PLP2, DHCR7, ABHD12B, DGKD, CD276, METRN, PPP1R14B, H1-4, CLDN6, EPHA1, GNB1, FXYD5, TCF3, ITGB1BP1, SRXN1, ADAM19, OLFML3, ATAD3B, ADGRL2, PALM2AKAP2, SH3BGRL3, S100A14, GNA11, ARF3, TMSB4X, RAP2B, RPP25, MYEOV, PRSS23, LCP1, RNF24, DHCR24, GNG11, SLC7A1, ACSL3, FADS1, F2R, SLC6A6, TES, MTDH, DKK3, TCF15, AXL, CBR1, SFRP1, EPCAM, LAPTM4B, COL1A2, EIF4G3, TAGLN, CARHSP1, FBXO45, NES, TUBA1C, DDAH1, QSOX1, TMEM158, TNNT1, SALL4, EFNB2, TSPAN15, TSPAN14, BOK, TAGLN2, MTHFD2, H2AC20, CDC25B, SIGLEC5, TXNDC5, VAT1, LLGL2, ADGRE5, VOPP1, TUBB2B, DBNDD2, KCNK1, FBXO5, LASP1, TFPI2, EHD2, LIN28A, MAPRE2, CCBE1, SELENOI, RAB6B, PYCR1, KCTD12, DLC1, TNFRSF21, JCAD, SOX9, PRPS2, CORO1C, S100A10, COTL1, AK4, SPRY4, GPRC5C, CCNYL1, PSAT1, TPM3, PKN1, S100A4, SPATS2L, NUAK2, GALNT7, MFSD12, CAMK2D, FADS2, BIN1, ELOVL6, LPP, FSCN1, CS, CCKBR, RPS6KA3, SLC12A2, G3BP2, TTYH3, HSPA2, DBNDD1, UBE2M, LARP6, HAPLN1, GINS1, REEP1, LOXL2, SCD, DIAPH1, ETV4, C6orf132, CDC6, FLNB, TPD52L1, MT1E, FGFR4, GSN, BRI3, MGAT4B, ODC1, SHROOM3, CALU, SYT16, C1QTNF6, CASK, MSMO1, ANKRD33B, CXADR, DNAJC1, CKB, DNMT3B, SLC20A2, LGALS1, ABCG2, NXN, PTGR1, TNS4, E2F8, KMT2A, MGST1, ST3GAL1, SH3RF2, FLNC, TJP1, DIAPH3, PDLIM2, PATJ, KRT8, PITX1, SH3GL3, OVOL2, ZYX, GJC1, ACOT9, ITGA3, MXRA7, IRS1, HES4, IER3, SLC3A2, CLU, AGPAT5, RALB, FOSL1, UACA, CHCHD10, TUBA1A, CBL, CAPN2, MID1IP1, RIPOR1, PROM1, MPRIP, MAP4K4, LYN, H4C3, MYBBP1A, LRRFIP1, ASAP1, PDXK, TWSG1, MACC1, SEMA6A, MYOF, GIPC1, SLC7A7, ARHGDIB, IER5, ERCC6L, TUBB2A, SLCO2A1, SMPD4, WNT11, PFKP, TPM2, FIGNL1, UBE2E3, AGRN, MCM4, AKAP12, PTBP3, H3C2, EIF2AK4, HAND1, PIP4K2A, GTPBP3, HPCAL1, UPP1, SLC35F2, PLEK2, UCK2, MYBL2, TARS1, TCF7L1, GREB1L, FAT1, SLC39A14, IGF2BP2, EPB41L1, CAMK2N1, RHOD, ADAM15, ADISSP, CDC42BPA, TMEM98, SVIP, MFHAS1, GTF3C1, SACS, CREB3L1, C12orf75, IGF2BP1, SAC3D1, ATP11A, PLS1, WNT5A, PPP1R18, MARCKSL1, PRKAR2A, IMPDH1, CD81, LGALSL, TXNRD1, LRP2, CDCP1, IDS, DUSP5, YBX3, SCRN1, NLRP2, SLC2A3, MOB3B, MCM10, GATA2, CSNK2A2, STXBP6, SLC7A5, CARD10, NCAPG, TUBB6, GPR37, SELENOW, LAMB3, DSE, TRIP10, FEN1, PDLIM3, NHERF2, STX3, LAD1, PFN2, CRIP1, NECTIN1, PTS, SSR3, ATP1B1, FHL1, CDH5, CARS1, CTPS1, ITGA2, EGLN3, UBE2J1, PCSK1N, SLC25A24, CCND1, TNFRSF12A, COLGALT1, RASGRP2, HIF1A, RRAS, SHTN1, CHD7, PLOD2, PLSCR3, KRT17, CLSPN, CTDSPL, H2AC12, FGF1, CLDN11, GLS, F3, TRPV2, SFN, TSPO, GAL, POLR3K, TACC1, CA12, PRKAA2, PPP4R1, PAG1
Column: media-1.xlsx-Table_S13-Table_S13_Genes_upregulated_in_TSC1_vs_CTB8

Genes (195): ATF3, MPP1, DLX6, CSRP2, SELENOP, NRP1, DLX5, MCRIP2, GSTA4, PISD, HCLS1, GCHFR, WBP1, SSPN, VGLL1, GSDME, ACADS, ISCU, HTRA1, BSG, FBLN1, KRT23, PMAIP1, USP27X, SOD3, ALDH7A1, EPB41L3, SLC67A1, PEG3, CDK5RAP3, IFI6, NFE2L3, PSME1, RTN2, UTRN, PHLDA2, MGST2, FXYD3, SLC52A1, CKMT1B, HMGB3, EXTL2, DUSP1, CSF3R, MGMT, GSDMD, HMGN2, JUN, CETN3, AVPI1, FKBP2, NHLRC3, REEP6, TRAPPC6A, KIAA0040, GPX3, ACY1, PNRC1, F5, PHYHD1, PSME2, FUCA1, NRK, ELF5, SERPINB6, FOSB, VAV3, ACADVL, GAA, PAGE4, VSIR, MCRIP1, VGLL3, PYCARD, GLTP, HSPB8, RHOBTB1, SLC38A9, SLC40A1, SLC19A1, TCAF1, ARRDC3, IGDCC3, CSF2RA, FBN1, MET, GRN, ZNF439, KRCC1, COMT, MPC2, SLC6A4, CASP4, APELA, ARHGAP24, PBX1, FOXO4, SMAGP, ZFYVE19, TSPAN13, SLC22A11, CCDC57, CGA, CYP2J2, MUC15, LGALS3BP, MYORG, EFEMP1, ADGRG1, XAGE3, ASS1, SLC26A2, BCAM, DNAJB4, CDKN1C, RSRP1, TFDP2, MAP7D2, BEX3, SMDT1, INSL4, SLC27A2, PMVK, BACC1, CA2, SLC31A2, RETREG1, LRATD1, NIPSNAP2, FOXP1, ATP5MC2, ETFB, ACSF2, ZNF428, ZSCAN18, GGH, BHLHE41, ECH1, FAM3B, IGF2, SLC43A2, LRP5, BACE2, DCXR, MME, CDO1, HMGB2, RASSF6, CCR7, TSC22D1, MLLT1, PCOLCE2, GBP1, CYP11A1, FOS, SLC13A3, RGS2, DUSP9, HINT2, SMIM19, RAB38, GPD1L, ACSS1, CSTA, ARID5B, RPL31, CLDN10, TMT1A, DNAJC4, ISM2, ISYNA1, ECHDC2, RMI2, PDE4DIP, ID2, MPDU1, HIBADH, SERPINF1, DOCK8, SAT2, MYLIP, HNMT, SLC13A4, MEST, TMEM141, PDCD4, LMO7, IDH2, ADIRF, CKMT1A, NAPRT, ADRB1, CAMK2G, ANKH, NOP53
Column: media-1.xlsx-Table_S14-Table_S14_Genes_upregulated_in_CTB8_vs_TSC1

Paper: PMC11275976 (part 4 of 4)
